Paper: PMC7597000
Gene lists read by software from the paper's tables and supplementary files (Rummagene). Names were converted to human gene symbols, whatever the organism studied; row order is not kept.

Column: 12915_2020_886_MOESM2_ESM.xlsx-Additional_Table_S2-Unnamed_0
Caption: WT littermates after training in the MWM (RNA-Seq 1) or contextual fear conditioning (RNA-Seq **2**)  Additional file 2 : Table S1. List of Genes Differentially Expressed in CBPKIX/KIX mutants compared to wild-type littermates after spatial learning. Table S2. List of the upstream regulators of the DEGs in CBPKIX/KIX mutants. Table S3. List of Genes Differentially Expressed in wildtype mice after spatial learning compared to homecage. Table S4. Positive controls for validation of differential gene expression analysis. Table S5. List of the upstream regulators of the DEGs in wild-type mice following learning. Table S6. High confidence (80%) changes in homecage gene expression in CBPKIX/KIX mice. Table S7. List of qPCR primers used to study gene expression
Genes (510): ACKR2 ACP1 ACVR1C ADAM19 ADCYAP1 ADCYAP1R1 ADIPOQ ADIPOR2 ADORA2A ADRA1A ADRA1B ADRA1D ADRB3 AFP AGER AGR2 AGRP AGT AGTRAP AHNAK AHR AKAP13 AKIRIN2 AKT1 ALX3 ANGPT2 ANKS1A ANXA5 AP1M1 APLN APOE APP AR ARAF ARHGEF1 ARHGEF11 ARHGEF17 ARHGEF28 ARID1B ARRB1 ARRB2 ARV1 ATF1 ATF6 ATN1 ATP1A2 ATXN2 AXIN1 BCL2L1 BCL3 BCL6 BCS1L BDNF BMAL1 BMP2 BMP5 BMP7 BRD4 BRMS1 C1QL1 CABIN1 CALCA CALCR CAMK4 CAPN2 CAPNS1 CBL CCAR2 CCNH CCR4 CCR5 CD160 CD244 CD28 CD99 CDK5R2 CDK9 CDON CEBPA CEBPB CELA1 CHCHD5 CHKA CHRM1 CHUK CLCN1 CLEC11A CLK1 CLK4 CLOCK CLTC CMKLR1 CNTFR COL18A1 CREB1 CREBBP CREM CSF1R CSF2RA CSF2RB CSNK1E CSTB CTNNB1 CTNNBIP1 CXCR4 CYSLTR1 DAB2 DBI DBP DCX DDIT3 DGKE DLG4 DRD1 DRD2 DRD3 DYNLL1 ECSIT EGF EGFR EGR1 EGR2 EGR4 ELAVL3 ELK1 ELK4 ELL EN1 EOMES EP300 EPGN EPHB1 EPOR ERAP1 ERBB2 ERBB3 ESR1 ESR2 ETS2 ETV5 EWSR1 EXOSC10 EZH2 F2 F2R F2RL1 F2RL3 F3 F7 FADD FAIM FAS FEV FEZF2 FGF1 FGF14 FGF2 FGFR1 FGFR3 FOS FOSB FOSL1 FOXN4 FOXO1 FOXO3 FYN FZD9 GABRG2 GALP GAN GC GDF2 GDNF GFI1 GFRA2 GIPC1 GJA3 GLI3 GLP1R GNRH1 GNRH2 GPER1 GPHA2 GPHB5 GPR17 GPS1 GRAP GRB10 GRM5 GRP GSK3B GTF2H4 GTF2IRD1 H1-1 H4C3 HABP2 HBEGF HCRT HDAC1 HDAC10 HDAC4 HDAC5 HDAC7 HGF HIC1 HIVEP2 HMGA1 HMGN1 HNF4A HOXA10 HOXA13 HOXB4 HOXD8 HSPG2 HTR2C HTR7 HTT ID2 ID3 IGF1 IGF2 IGFBP4 IGSF11 IKBKB IKBKG IL10RA IL1A IL1R1 IL2 IL2RA IL2RG IL3RA IL6ST IL9R ILF2 INHBA INHBC INHBE INS INSR INTS11 IPMK IRAK4 IRF3 ITGA5 ITGB1 JAK1 JAK2 JUN JUND KCND2 KCNE3 KCNIP2 KCNIP3 KCNJ2 KCNK9 KCNN4 KCTD11 KDR KIDINS220 KIFAP3 KITLG KLF6 KLKB1 KNG1 LDLR LEP LGALS1 LIFR LILRA2 LIMS2 MAFB MAP2K5 MAP2K7 MAP3K8 MAPK1 MAPK14 MAPK3 MAPK8IP2 MAPK9 MAPT MC1R MECP2 MEF2A MEF2C MEF2D MEMO1 MKX MRPS18B MSX2 MTBP MYC MYCBP MYZAP N4BP1 NAB2 NANOG NCK1 NCOA1 NCOA6 NCR2 NELFA NELFCD NELFE NFATC3 NFKB1 NFKBIA NGF NGFR NKX2-5 NKX6-1 NMB NOTCH1 NPAS2 NPS NPSR1 NPVF NPY NR1D1 NR2F2 NR3C2 NR4A1 NRG1 NRG2 NRTN NRXN1 NTF3 NTRK1 NTS NUCB2 NUP107 OLIG2 OMG OPRK1 OSMR OXT OXTR P2RY1 PALS1 PBX2 PDGFB PDGFC PDX1 PEA15 PENK PER1 PER2 PER3 PFKP PHF5A PHIP PIK3C3 PIK3R1 PKP2 PLAT PLAU POMC POU4F2 POU4F3 PPP1CA PPP1R13L PPP3CA PPP3R1 PPY PRKAG3 PRKAR2B PRKCD PRKD1 PRKD2 PRKDC PRKG2 PROK2 PROM1 PSEN1 PSEN2 PSMA2 PSMB11 PSMB9 PSMC4 PSMC5 PTGER1 PTGFR PTH PTH1R PTPRR PTX3 RAB11FIP3 RAMP3 RAP1GAP RARA RARG RASA1 RASGRF1 RASSF1 RCAN1 REL RELA REN REST RET RFXANK RHO RING1 RPS6KA4 RPS6KA5 RTKN RTN4 RXRA RXRB S100B S1PR2 SAMD4A SATB2 SCN1B SCN7A SELE SEMA5A SERTAD1 SETBP1 SFTPA1 SH2B2 SH3TC2 SHH SIN3A SIRT1 SLC17A6 SLC1A1 SLC1A2 SLC2A1 SLC2A8 SLC6A12 SLC6A3 SMAD3 SMARCD3 SMARCE1 SOAT1 SOCS1 SOX10 SOX12 SOX18 SPI1 SPTBN1 SRC SREBF1 SRF STAT3 STAT5A STAT5B STAT6 STING1 STK11 SUB1 SUPT5H SYVN1 TAC1 TACR1 TAP1 TAPBP TAX1BP3 TBP TBPL1 TBR1 TBXT TCF7 TEC TEX11 TFF2 TFPI TGFA TGFB1 TGFB3 TIMELESS TIMP3 TLE1 TLR3 TLR4 TOR2A TP53 TP63 TP73 TPT1 TRH TRIM24 TRPV1 TRPV5 TSC2 TSHZ3 TYRO3 UBE2V1 ULBP1 ULK1 USP48 UTP3 UTS2 VAV1 VDR VEGFA VGF VIPR2 WT1 XPA YWHAE ZBED6 ZKSCAN3 ZNF106 ZNF24 ZNF395 ZNF467 ZNF536 ZYX

Column: 12915_2020_886_MOESM2_ESM.xlsx-Additional_Table_S5-Unnamed_0
Genes (475): A2M ABI1 ADAM12 ADAM19 ADCYAP1 ADCYAP1R1 ADORA2A ADRA1A ADRA1B ADRA1D ADRB3 AFP AGER AGR2 AGT AHR AIP AKIRIN2 AKT1 ANGPT1 AP1M1 APP ARID1B ARRB1 ARRB2 ASCL2 ATF2 ATF4 ATF7 ATM ATN1 ATXN2 BACE1 BACH2 BCL3 BDNF BIRC5 BMAL1 BMP2 BRAF BRCA1 C1QL1 CABIN1 CAMK4 CAPN3 CASP8AP2 CASR CAV1 CCKAR CCN1 CCN2 CCN5 CD160 CD22 CD244 CD99 CDK19 CDK5R2 CDKN1A CDKN2A CDX1 CEBPA CEBPB CELA1 CHRM1 CHRM2 CHRM4 CHUK CLCA1 CLCN1 CLDN4 CLEC11A CLEC4G CLIC4 CLOCK CLTC CNR2 COL18A1 COLQ CPXM1 CR1L CREB1 CREBBP CREM CSNK1E CSRP3 CTNNB1 CTSV CXCR4 CYFIP1 CYSLTR2 DACH1 DCAF1 DEK DES DHH DIAPH1 DKK1 DRD1 DTX1 DUSP4 DUSP5 DYSF E2F1 EFNA1 EFNA2 EFNA3 EFNA4 EFNA5 EGF EGFR EGR1 EGR2 EGR4 EIF4B ELAVL1 ELF4 ELK1 ELK3 ELK4 EP300 EPB41 EPHB1 ERAP1 ERBB2 ERBB3 ESR1 ESR2 ETS2 ETV7 EZH2 EZR F2 F2R F2RL3 F3 F7 FADD FAIM FANCA FAS FGF2 FGF23 FLII FMR1 FOLR1 FOS FOSL1 FOXA1 FOXN3 FOXO1 FOXO3 FOXP3 FSHR FYN GAB1 GABBR2 GATA1 GATA6 GBX2 GCG GDNF GFM1 GFRA2 GH1 GHR GLDN GLI3 GMNN GNRH1 GNRH2 GPER1 GPR132 GPR68 GPRC6A GRIN1 GRK6 H3C6 H4C3 HCRT HDAC1 HDAC10 HDAC4 HDAC5 HDAC6 HGF HIF1A HLX HMG20A HMGA1 HNF1A HNF4A HNRNPA2B1 HNRNPR HOXA1 HOXA10 HOXA2 HOXA5 HOXA9 HOXB1 HOXB2 HSF1 HSPG2 HTT ID2 ID3 IER3 IGBP1 IGF1 IGF1R IGF2 IKBKB IKBKG IL1R1 IL6ST IL9R INHA INHBC INHBE INS INSR INTS11 IPMK IRAK4 IRF2 IRF8 ITGA5 JAG1 JAK1 JAK2 JUN JUNB KAT2B KCNE3 KCNIP2 KDM5B KIDINS220 KISS1 KLF2 KLF4 KLF6 KLHL21 LATS1 LATS2 LCK LDLR LEP LGALS3 LHCGR LHX1 LRP6 LYPD6 MAP2K1 MAP2K5 MAP3K1 MAP7 MAPK1 MAPK14 MAPK3 MAPK7 MAPK8 MAPK9 MAX MC1R MECP2 MED1 MEF2C MEF2D MELK MEMO1 MKNK1 MNT MRGPRX1 MRTFA MRTFB MS4A1 MTOR MYC MYOC MYRF N4BP1 NAB1 NANOG NCKAP1L NCOA1 NCOR2 NCR2 NELFA NELFCD NELFE NFATC2 NFATC3 NFKB1 NFKBIA NFYA NGF NKX6-1 NOD1 NPAS2 NPPA NPSR1 NPY NR0B2 NR1H2 NR3C1 NR3C2 NR4A1 NRCAM NRG1 NRG2 NRTN NTRK1 NUPR1 OCLN OLR1 OSMR OTUD6A OTUD7B OTX2 PARPBP PAX3 PCBP1 PDGFB PDX1 PDYN PDZK1 PEA15 PER1 PER2 PGF PGR PHF19 PIK3C3 PIP5K1C PKD1 PLAG1 PLAU PLEC PMAIP1 PMCH POMC POU5F1 PPP2R1A PPRC1 PRDM1 PRKAA2 PRKAG3 PRKAR2B PRKCD PRKCE PROC PROK1 PROKR1 PSEN1 PSMB11 PSMB9 PTGER1 PTGFR PTH PTPN11 PTX3 RAF1 RARA RARB RARG RASSF1 RAX RBM4 RBP1 RBP4 RBP7 REL RELA RFXANK RPS6KA2 RPS6KA4 RPS6KA5 RPS6KB1 S100A3 S100A8 S100A9 SART1 SATB1 SBDS SCT SERPINB5 SERPIND1 SF3B1 SFRP1 SFTPA1 SH3TC2 SHH SIN3A SIN3B SLC17A6 SLC25A4 SLC2A4 SMAD1 SMAD3 SMARCA4 SNAI2 SNX27 SOAT1 SOX1 SOX15 SOX2 SOX3 SP1 SPDEF SPI1 SPIB SPTAN1 SPTBN4 SRC SRF SRGN SRPK1 SSRP1 ST14 STAT3 STAT5A STAT6 STMN1 STRA6 SUPT16H SYMPK SYVN1 TAF10 TAF5 TAP1 TAPBP TCF21 TCF4 TFAP2C TFAP4 TFPI2 TGFA TGFB1 TGFB2 THBS1 THRB TIMELESS TLE1 TLN1 TLR3 TLR9 TMEM184A TP53 TP63 TREM1 TRH TRPM3 TSC2 TSC22D3 TSHZ3 TWIST2 TYRO3 UHMK1 ULBP1 USP2 USP28 USP29 USP37 VDR VEGFA VEGFD VIPR2 WBP1 WT1 YBX3 YWHAB ZMPSTE24 ZNF217 ZNF503 ZNF536
